Paper: PMC7254050
Gene lists read by software from the paper's tables and supplementary files (Rummagene). Names were converted to human gene symbols, whatever the organism studied; row order is not kept.

Column: main.nxml--Target
Caption: myofibroblasts. The Mascot score was used to justify the accuracy of protein identification, and **Table 2**  Mass Spectrometry Mascot Scores in Descending Order of SignificanceMYH9POTEEPOTEFACTRT1ACTBACTG1LASP1VCL
Genes (9): FN1, MMP2, TGFB1, GAPDH, COL1A2, ACTA2, CCN2, HYAL2, COL1A1

Column: main.nxml--Best_protein_accession
Genes (8): MYH9, ACTB, VCL, POTEE, POTEF, ACTRT1, ACTG1, LASP1
